Gene lists read by software from the paper's tables and supplementary files (Rummagene). Names were converted to human gene symbols, whatever the organism studied; row order is not kept.

Genes (5): SOCS3, TBX21, STAT4, PIAS2, IFNG
Column: oncotarget-11-3420-s002.docx-2-Gene

Paper: PMC7500104
